Source: Rummagene, which extracts columns of genes from supplementary tables. Genes are given as human symbols even where the study used another organism, and not in the table's order.

Genes (51): AKT1 ARID1B ATF4 AURKB BCL2 BCL2L2 BRAF BRCA1 BRD4 CCND1 CCNE1 CDK2 CDK4 CHEK2 COX5B CSNK1A1 CTNNB1 DOT1L EGFR EGLN1 ERBB2 ERBB3 EZH2 GLS GPX4 ITGAV JAK3 KIF11 KRAS MAPK1 MCL1 MTOR MYC ORC4 PIK3CA POLR2D PPIB PRDX1 PSMA1 PTK2 RAC1 RAF1 RHOA SDHB SLC2A1 SLC2A2 SMARCB1 STAT3 SUZ12 TXN YAP1
Column: mbc-32-995-s003.xlsx-Resubmitted_supplementary_tab-gene_name
Caption: Click here for additional data file

Paper: PMC8108524
